Paper: PMC11246963
Source: Rummagene, which extracts columns of genes from supplementary tables. Genes are given as human symbols even where the study used another organism, and not in the table's order.

Column: fgene-15-1385559.nxml-TABLE_1-MCC
Genes (15): TNF, CXCL2, CXCL8, CXCR4, CCL2, CCL4, CD4, CXCL9, CXCL10, CCR7, IL6, CCL19, CCL21, CCR1, CCL8

Column: fgene-15-1385559.nxml-TABLE_1-MNC; fgene-15-1385559.nxml-TABLE_1-Degree
Genes (15): CD4, CXCL10, CCR7, CXCL9, CCL4, CXCL8, CCL2, TNF, CXCL2, CCL21, IL6, FN1, CCR1, CD44, CXCR4

Column: fgene-15-1385559.nxml-TABLE_1-Closeness
Genes (15): CXCL8, CCL4, CXCL10, CXCL2, CD44, CCR7, IL6, SELL, CXCR4, ITGB2, FN1, CCL2, CD4, TNF, MMP9

Column: fgene-15-1385559.nxml-TABLE_1-Radiality
Genes (15): CXCL2, CCL2, CXCL10, CD4, CXCL8, CXCR4, IL6, ITGB2, FN1, CCL4, MMP9, TIMP1, SELL, CD44, TNF

Column: fgene-15-1385559.nxml-TABLE_1-EcCentricity
Genes (15): FN1, IL6, CD163, SELL, CCL2, ITGA4, TIMP1, CXCL8, CXCL2, CXCR4, CD4, MMP9, CXCL10, CCL4, TNF

Column: fgene-15-1385559.nxml-TABLE_2-Gene_symbol
Genes (9): CXCL10, CXCL2, IL6, CXCL8, CXCR4, CD4, CCL2, CCL4, TNF
